Paper: PMC9049545
Gene lists read by software from the paper's tables and supplementary files (Rummagene). Names were converted to human gene symbols, whatever the organism studied; row order is not kept.

Column: pone.0267147.s003.xlsx-AList_of_defined_cancer_genes-Human_gene_symbol
Caption: **S2 Table**  SNVs and putative genomic driver mutations detected in sequenced tumors.(XLSX)  Click here for additional data file
Genes (456): AJUBA, RPL22, CYLD, CHD2, ZKSCAN4, ELF3, PREX1, WT1, RHOA, PPP6C, TCF7L1, TEX13A, MCF2, MSH6, PLXNA2, SETDB1, CDH11, STAT3, PHRF1, EZH2, CDC27, CASZ1, NBEA, IRF4, STAT6, MET, NEFH, REV3L, CIC, PRDM1, TPTE2, SHROOM3, BRCA1, AKR1C3, RBM12, MAP2K7, AKT1, BOD1L1, BCOR, BRAF, MB21D2, GNA11, BAP1, ERBB4, IL6ST, BRD8, DHX30, FAT3, TNFAIP3, AHNAK, ASXL1, KDM6A, PREX2, SELPLG, NLRC5, SMARCA2, GPRIN2, IDH1, ARID1A, PRSS50, ALB, CDC50A, NCOA6, ABCA12, RUNX1, HOXC12, LILRB4, CHD4, SMAD3, FGFRL1, RPL5, AMER1, PCDH9, MGA, ERBB2, SMAD4, EPHA2, EEF1A1, BTG1, TCHH, PPP2R1A, KANK3, CCDC73, ZNF430, BAX, ARID5B, IRF8, NLRP5, ZC3H12A, SMARCA4, FGFR3, PRDM2, EVI5L, KDM5C, SPTAN1, PRB4, KCNT2, TMPRSS13, JMJD1C, HERC2, BACH1, FOXA1, MARK2, SF3B1, DLGAP2, ANAPC1, ZFP36L1, FOXA2, EBF1, STAG2, NUDCD2, ATM, RASA1, PDE3A, SMARCB1, FRAS1, KEAP1, ASXL3, SSC5D, NUMBL, RET, BDP1, GNA13, EP300, CASP8, RNF43, AIM2, CCDC91, PTPRC, XYLT2, LILRB1, TP53, CDKN1B, EYS, LAMA2, ARID1B, PBRM1, HRNR, EIF1AX, HLA-B, ARHGAP35, ERF, CDH9, RBM43, ODF2L, FBXW7, TSC2, PKHD1L1, LTBP3, NUP210L, U2AF1, MAP2K1, WBP1, NCOR1, L3MBTL3, HS6ST1, CNOT9, PAX5, POU2F2, BRCA2, ICE1, CEBPA, ZNF208, AXIN1, NSD2, MAP3K1, CDKN1A, RELN, DTX1, TPTE, SMTNL2, YLPM1, ERCC2, B2M, FLT3LG, PCDHA3, IGLL5, MAML2, SPOP, MED12, PIM1, CCNQ, SLIT1, SETD2, CTNND2, TCF12, ATF7IP, NF2, ATP11A, FUBP1, LATS2, MSH3, TNFRSF11A, TGFBR2, NCOR2, SPHKAP, TENT5D, VCF2, ACP3, SETD1B, HNF1A, NXF1, ERBB3, MBD6, STRIP2, EPS8, MAEA, RHOB, THSD7B, USP28, EGR2, PNPLA4, RXRA, GPS2, ZFHX4, PSKH2, ZNF233, ZMYM3, IDH2, GNAQ, DIS3, HNRNPM, VCX, CHEK2, TEAD3, PCNT, TNFRSF14, SRGAP3, ZC3H18, GNAS, TP53BP1, BIRC3, ATP6V1B1, UBR5, MTMR1, CS, CTCF, NOTCH2, SCN9A, CTNND1, ZC3H4, ZIC4, CHORDC1, RPL21, VHL, HLA-DRB1, FAT4, NUP153, DICER1, CDKN2A, UBXN11, ITGA6, MDN1, MTOR, ITGA8, MYD88, A1CF, BCL2, PEG3, FOXQ1, FRMD4A, KLHL6, TBX3, FAM8A1, FAM86B2, SPATA31E1, GTF2I, PTPN14, ZBTB7A, CCND1, PTPN11, FRG1, AKAP9, MAPK1, CCDC66, PRSS48, WHR1, CD70, ESR1, NUP93, ERICH6B, FGFR2, CFAP58, LARP4B, DYRK1A, TAOK1, FAT2, ZNF608, DMWD, HJURP, KMT2C, ZNF804B, TRAK1, NRAS, ZFHX3, CUX1, PHF6, MIA2, RGPD3, P2RY8, NFKBIE, NPM1, POLE, CTNNB1, CACNA1B, ZNF479, GATA3, BCL11B, ESRP1, MAGI2, CLIP1, MYB, RHPN2, RECQL4, RECQL5, APC, PPM1F, PFN1, RB1, CARD11, RRP36, HMGCR, AKR1D1, TET2, INMT, ZNF750, PIK3R1, PTCH1, USH2A, HRAS, DOT1L, SON, SOX17, KNTC1, TSC1, ZNF280D, NF1, MAP2K4, ZNF814, TBL1XR1, NFE2L2, EOMES, HLA-A, KMT2A, CDK4, TBC1D5, ANKRD30A, ARID2, RAC1, ATRX, TYRO3, KLF3, NSD1, RBBP6, ZZEF1, LRRC37A3, TLE1, TCF7L2, STK11, RBMX, UBE2A, KRAS, ZNF14, RIMS1, KMT2D, CD79B, IKZF3, FLG, CBFB, FGFR4, BRD7, KIT, ZC3H13, ARL16, IGHMBP2, PCCA, FAT1, TRAF3, ERRFI1, CR1, TTK, ATP2B4, ZFX, ZNF107, SEMA4D, ACVR1B, RGS7, WNK1, POLR2A, RPS6KA3, RNF152, POLQ, BIRC6, LAMA1, H1-2, DNMT3A, PABPC1, ERC1, EIF5B, SOX9, LILRA3, EMG1, SF3B2, PALM2AKAP2, PLCB1, RAD21, POT1, RBM10, DBR1, TMPRSS15, NOTCH1, EPAS1, BAZ2A, NFKBIA, CDK5RAP2, PJA2, SGK1, EGFR, CDK12, ARFGEF2, ADGRV1, CIITA, RRAS2, CNBD1, CDH1, CENPE, PTEN, RARS2, CREBBP, DDX3X, PIK3CA, DLC1, LRRTM4, MEF2B, PRKD2, RAD54B, ACVR2A, BTG2, DAZAP1, XPO1, ARHGAP5, PPM1D, FAM135B, HEPH, CHIT1, SPEN, ETV6, KIF26B, ROCK2, NPFFR2, ZNF234, TNFRSF10C, ZNF292, TMPRSS7, USP9X, FLT3

Column: pone.0267147.s003.xlsx-BList_of_potential_cancer_genes-Human_gene_symbol
Caption: **S2 Table**  SNVs and putative genomic driver mutations detected in sequenced tumors.(XLSX)  Click here for additional data file
Genes (653): TAGAP, TAF7L, RYR3, FARP1, CDHR1, COLEC12, ABCA9, CYFIP1, GRIK2, POF1B, COL4A3, ATRN, FREM2, JMJD1C, SIX4, GABRG2, LEPR, TRPM6, CLCN3, GRIN2A, C1R, TIAM2, VWA5A, SI, PCDHA11, SETBP1, NF2, SHANK3, BCO1, ERI2, IMPG1, RB1CC1, CBL, AGBL3, MTAP, HPS1, ABCB11, R3HCC1L, HJURP, ZFR, SSTR4, CILP2, CFAP221, UCP2, ATRX, TRIM63, IL34, CRB1, ZBED5, PANK4, NKAPL, LYST, FPR3, SHROOM2, DHX15, PHLPP1, MGAM, NIPBL, DTD2, CYP11B2, CNOT1, GEMIN8, CEP126, DHX40, VWA8, PTPN21, SLC25A26, ASCC3, KLHL13, RIPOR3, CNTNAP3, EXD2, PKN2, CAPN13, RSPH3, TENM2, ANKAR, LRP2, SLC6A12, STAT4, PDILT, MGA, MORC4, CASP12, SHF, CDK13, PYGB, TATDN2, ABI3BP, INPP5J, PCDHB7, HDX, VWDE, ADAMTS3, NTRK3, COL11A1, PCDHB15, IKBIP, FAM81B, EXOC4, TXNDC2, INPP4B, CPNE4, TFEC, NALCN, ZNF726, ACACA, TENM1, DNAI3, SIRPB1, TG, GALNT14, CFAP46, ABCG8, PPP3CA, KIAA0513, HSPG2, BRD10, ANGPT1, GCNT4, AFF2, HUWE1, PRKCA, WASHC5, BRAF, LRRN2, CSF2RB, ACVR1, TLE1, KLRC2, COBL, HBS1L, KDM6A, TBX5, QRSL1, CCDC85A, PDZD4, FLG2, PLOD2, SP140, GOLGA2, BTN2A2, SSTR5, TMEM267, DYNC2H1, FAM193B, BIN3, OLFM3, WNK3, DOCK6, GGCX, DNAH5, MSR1, ARHGAP18, TBC1D32, COL19A1, PRSS3, TPO, TNFRSF11B, DSC1, FFAR2, FBXO38, CDH8, LAMA2, SPINK5, LILRB3, TBC1D4, GXYLT1, FLRT2, MUC16, APOB, TMPRSS13, CNTN4, SH3PXD2B, NKTR, ICE1, LRCH2, CPVL, TMPO, GLE1, PDE1A, TAS1R2, IDH1, DACH1, PPFIA4, SPTLC3, EVC2, CACNA1E, GPC4, ALMS1, SERPINB3, MYO9B, RXFP1, KATNIP, TRIT1, MEX3B, DMXL1, STK36, WRN, NCF4, ZNF488, MCF2, DLG2, USP24, GIMAP7, RBM33, TRIM5, ANKRD1, NAALAD2, PTCHD3, KCNK9, BMAL2, KRT77, PSTPIP2, SPACA1, NKAIN3, MLF1, C15orf61, USP9X, PRKDC, ACSBG1, DNAH7, SLITRK2, TMTC4, PTPRR, RNF2, NGLY1, OTOG, ARAP2, MEP1B, SPAM1, CACNA2D1, GRB10, CEP170, SLC6A17, ZDHHC13, OR5V1, ERCC6L2, ESCO1, BHLHE22, MARK2, FLT4, DNAH6, BYSL, ADGRV1, NELL2, FASTKD4, AQP9, KRAS, SLC19A1, BCLAF1, C6, KCNV1, PLCE1, CALHM6, NPY4R, SERPINA9, MYO18B, FAM135B, CNGA4, ARHGAP12, KREMEN2, DLL1, CYP2C18, TBC1D5, HYDIN, GKN2, DNAH12, CEP295, SOX14, PCLO, ADGB, MYO16, FBN1, BFSP1, KRTDAP, PHF20L1, BTBD16, IQUB, SASS6, COL17A1, LRP6, NHERF4, RBM46, CFAP61, ROS1, DNAJC13, ZNF536, PRSS37, PLCB1, BOC, GABRG3, MMP20, GLRB, CEP57, PPARGC1A, TTC21B, ASTN2, SOS1, TTC3, ABTB2, HTR2C, RNF145, CATSPERB, KNDC1, TMPRSS11A, AMBN, NUTM1, CADM2, OR5AP2, TFAP2D, SH2D2A, PKD1L1, DCAF11, CEP290, VEGFD, KLHL28, PCDH15, OTC, VEGFC, AHNAK2, UBXN2B, RPS6KA6, HTT, MED12, PCDHB13, LRRN1, RP1, WDR62, MIPEP, CDH10, MORC2, OR5M10, SRRM2, SLC8A3, ZZEF1, CEPT1, NEK11, ERAP1, AHNAK, GABRB1, CLCA4, PPP1R15A, MNDA, TNFRSF11A, BICRA, ZMIZ2, MYLK3, CMYA5, NFASC, DOCK2, ZNF711, MAP7D3, ESYT2, SFI1, LSR, TPP2, ATAD3A, BSN, NAV3, ITLN1, CFAP251, ADAMTS16, DHX9, TTLL2, GLYATL3, RAB3GAP2, PPIP5K2, KNL1, TTN, RANBP17, MOV10L1, ACSL5, SPRYD4, NEXMIF, SH2D4B, KAZN, ALLC, ZKSCAN2, RTTN, CDH18, FAM186A, DNHD1, ABCD2, GUCY1A1, PUS3, KLRB1, ESF1, ITGB1, TRPC5, ANK2, PPP4C, TUT1, RHOB, BCL2A1, TGIF2LX, KCNJ8, GRIK5, SUGP1, CTNNA2, MMP11, HCN4, FCRL5, TNRC6B, XPO7, MUC5AC, CC2D2A, ADRB3, GALNT5, ACAT1, DCSTAMP, RIF1, BDP1, IBTK, SLITRK4, CYFIP2, SLC7A3, CDH9, GPR135, CAMTA1, ADAMTS13, CNTN6, KRT5, CFAP69, CPS1, TNN, MMUT, TEK, THRAP3, MERTK, MYO9A, THSD7B, ITPR1, NOL9, SPEN, KIAA0319, NSD2, ZNF534, TCF4, SLC38A6, ATAD2B, SP4, TRIM36, CDH11, XPO4, CNTNAP2, SLITRK6, ANO10, CLCA1, NLRP1, SEMA5B, GRM5, LRIT2, DHX36, OR8K1, LIPF, LRRN4, LY75, ADAMTS2, ADGRL2, P2RY10, SHOC1, MCM7, CAPN11, TGM7, DOCK10, LRBA, OTOGL, FAM181B, ZMAT1, ADAMTS6, FBXW7, DPP10, SPOP, SMR3A, ELL2, MME, RELN, EXOC8, TLR7, SCN7A, PPFIA2, USP34, TRRAP, VPS13B, MMP19, HPSE2, MADD, ABCA7, PTCHD4, SCN2A, DGKB, KCNT2, CDH7, FOLH1, WIPF1, WSB1, FSCN3, SCN10A, NRG1, BMPER, MTCL1, ZNF778, NASP, ASTN1, SIGLEC8, SOAT2, ATRNL1, ENTREP2, USP32, CENPB, UPF2, CUZD1, THUMPD1, TMTC3, PMFBP1, CROCC, SORL1, ST6GALNAC3, CSMD3, RNF44, PKD1L2, SACS, RRM2, MGST1, TMEM107, GABRQ, KIF14, GPC6, PRRX1, NPSR1, PIK3CD, EMID1, SH3YL1, OR5T2, KRT23, YME1L1, NXPE2, MARCHF1, CCM2L, SLC6A4, MMP8, FER1L6, ZNF808, CTNNB1, TENM3, SLC5A8, GPR88, MED13, DND1, SPOCD1, SPTB, HRG, FAM111A, ZNRF3, PCM1, PPP1R37, COL6A1, MAP3K15, SCGN, CAVIN3, DSP, MPP2, FSIP2, DMD, RASA1, KMT2C, DNAH9, PNPLA8, TMEM71, PISD, MDGA2, SRSF4, PTPRD, MCUB, DNAH10, ZNF442, LRIT1, EDIL3, FLG, IGSF10, NAIP, PDZD2, MMP16, SECISBP2L, ABCB5, IFI16, CEP350, GALNTL6, CUBN, DSG2, CHL1, TCOF1, TMPRSS11B, ATR, CDC42BPA, DMXL2, EPHA7, SYNE1, MKI67, PGM5, GPR31, KCNH7, ZNF462, SERPINA1, ZNF729, MTRR, LRP1B, USF3, ZC3H11D, XRRA1, SLC26A1, FBXO36, STAG1, CLCN2, EEF1A1, AK7, VPS13C, NMUR2, PRODH2, RP1L1, LAMA1, CDCP1, MTUS1, USH2A, MUC6, F13B, PIGG, DRP2, PLD4, HLA-DOB, ETAA1, FREM3, SLC30A9, GRIN3A, CCDC66, ZXDB, DOCK8, USP47, TRPC1, CDKL3, DSG1, NECAB1, CFH, TECTB, FMN2, PTPRC, MUC4, QSER1, PES1, SNX20, CUL3, ABCB1

Column: pone.0267147.s003.xlsx-Driver_mutations_AB_combined-Trinucleotide_context
Caption: **S2 Table**  SNVs and putative genomic driver mutations detected in sequenced tumors.(XLSX)  Click here for additional data file
Genes (12): QPCT, TSHZ1, GLYAT, FBN2, TAT, TGM2, GLS, DOCK11, SFXN1, UGT8, SERPINA1, GCG
